Source: Rummagene, which extracts columns of genes from supplementary tables. Genes are given as human symbols even where the study used another organism, and not in the table's order.

Genes (31): ACTA1, ADAM12, ALB, ALDOA, AOPEP, APLP1, AURKA, AURKB, AURKC, BICDL2, C1orf216, C6orf62, CCN5, CLK3, DEFA3, DES, DUSP12, EEF1D, FSHR, KANSL1L, LRRTM1, MNT, MRGPRF, NHERF2, OR51Q1, SH3D19, SMAD2, SMAD3, SNRPD2, SPG7, TRIM61
Column: 1471-2105-12-365.nxml--GENE_SYMBOL
Caption: Gemma (co-expression search, the scope was set to all human and the stringency to **3**)  Comparison between co-expressed genes and not co-expressed genes in CEXlistsACTA1DESSPG7_HUMANSMAD2SMAD3ADAM12C9orf3APLP1WISP2SLC9A3R2MNTALDOA_HUMANDEFA3AURKAAURKBFSHRLRRTM1AURKC_HUMANMRGPRFQ658L9_HUMANDUSP12EEF1DALBC6orf62CLK3

Genes (21): ACTA1, ADAM12, ALB, AOPEP, APLP1, AURKA, AURKB, C6orf62, CCN5, CLK3, DEFA3, DES, DUSP12, EEF1D, FSHR, LRRTM1, MNT, MRGPRF, NHERF2, SMAD2, SMAD3
Column: 1471-2105-12-365.nxml--cp

Paper: PMC3215511
